Paper: PMC11740365
Source: Rummagene, which extracts columns of genes from supplementary tables. Genes are given as human symbols even where the study used another organism, and not in the table's order.

Column: 12014_2024_Article_9520.nxml-Table_2-Protein_ID
Genes (45): UBA1, ARPC5, ARPC2, CHI3L1, TLN1, NAPRT, IVL, SPTAN1, FERMT3, FGA, NCF1, BLVRB, AKR1A1, AZGP1, MNDA, NUCB1, B4GAT1, HRG, NCF2, EEF1G, NCF4, ARPC4, PYGL, CPPED1, ACTN1, CFI, LYPD3, IGLL5, ALDOC, G6PD, S100A12, ERP29, GYG1, NQO2, HK3, ADSS2, CLIC1, BST1, ARHGAP1, TSN, UGP2, PSME2, SULT1A1, RNASE2, CAPZA2

Column: 12014_2024_9520_MOESM2_ESM.xlsx-Table_S1C_proteins_identified-Gene_names
Genes (352): CA6, CAPG, MANBA, S100A4, FAH, ZG16B, MPO, DPP3, CPE, CFL1, DSG1, C3, EEF2, CHI3L1, SERPINA3, FCGBP, LCP1, BPIFA1, NUTF2, LDHA, RNPEP, TGM3, SERPINI1, CAMP, BPIFB2, RPSA, MAT2B, MMP9, CTSL, CRNN, ANXA1, PKM, HBA1, CEACAM5, PNP, PLOD1, PRDX6, G6PD, NAMPT, BASP1, NPEPPS, TMPRSS11D, RBP4, CYRIB, NQO2, BST1, PRSS8, IVL, HEBP2, DMBT1, ABRACL, NCF4, ARPC3, ATP6V1A, TTR, GSTO1, WDR1, UGP2, LDHB, CLCA4, S100A8, NAGK, ERP29, EZR, CST3, PRSS27, MAN1A1, KLK13, CAPZB, APOE, TALDO1, C6orf58, SERPINB3, HPRT1, APOA1, LYZ, CALR, CRABP2, PSME2, VTN, AGT, PIP, MNDA, SPTAN1, PDXK, PPIB, SPRR1A, GLOD4, MSN, MIF, SERPINB10, HBB, HEXA, ARG1, ERAP1, TAGLN2, HK3, LRG1, H4C1, ATRN, CRISP3, SERPINB5, AFM, PYCARD, GPI, SDCBP, PYGL, ACTN4, HEXB, TPM3, ITIH1, ARPC2, CTSZ, CAT, VASP, QSOX1, CTSB, ATP5F1B, ANXA3, KPNB1, IL6ST, NAPRT, VIM, A1BG, KLK6, MYL6, PDCD6IP, SFN, FMOD, CAP1, S100A7, S100A11, ACTB, CES2, PGLS, ECM1, ARHGDIA, SERPINB1, SH3BGRL3, PGM2, OLFM4, CSTA, ENDOU, PLBD1, NCCRP1, GGH, KLK1, TIMP1, C4B, GYG1, TCN1, SERPINC1, CA1, CES1, YWHAZ, CDA, LYPD3, COTL1, MSRA, GGCT, B4GAT1, AHCY, RAN, AZGP1, FGG, PLS3, ITIH4, TPT1, RNASE4, DPP4, LTF, APOH, PGM1, RNASET2, ENO1, PSAP, GSS, YWHAE, APCS, IDH1, TSN, CA2, S100P, SPARCL1, DSP, ITGAM, SOD2, ACTR3, PIGR, A2ML1, VAT1, LGALS3BP, GSTP1, MUC5B, PCMT1, APOA2, TF, COL14A1, PRH1, GANAB, PDIA6, ADSS2, AKR1A1, HSPA8, UFM1, HSPA5, A2M, CAPN1, PLTP, FGA, BPI, CPD, FLNA, PLIN3, AHSG, HSP90AB1, CYBB, IL36A, FURIN, PFN1, FAM3B, PRDX1, CHIT1, COL6A1, SERPINB2, ORM1, CTSD, P4HB, ALDOC, CLU, VCL, EGF, MDH2, PGAM1, SERPING1, FN1, PAM, TXN, CST5, TWF2, LTA4H, CTSG, PTGR1, SERPINB6, YWHAG, HSPB1, PSME1, HPX, LCN1, HP, AKR1B10, HSPA4, TPI1, PEBP1, TXNDC17, KNG1, PRDX4, SERPINF2, FCN1, CST1, APOA4, RAB7A, PRTN3, EEF1G, APOB, PRDX2, ELANE, HRG, PROM1, CORO1A, ALDOA, NUCB1, LCN2, IQGAP1, SIL1, TPP1, SLPI, UBA1, ALDH3A1, MYH9, ARHGAP1, FGB, PARK7, PDIA3, SH3BGRL, KLK11, PGLYRP1, TLN1, CPPED1, CFB, GC, S100A12, BPIFA2, B2M, CAPZA1, SULT1A1, PSMA5, KLK10, IL1RN, VSIG10L, ACTG1, ORM2, PRCP, GAPDH, DSC2, ERO1A, TKT, PGD, CFH, RNASE2, BPIFB1, ARHGDIB, SERPINA1, ARPC5, MUC7, LGALS3, CFI, GBE1, PRDX5, SBSN, YWHAB, CST2, SPRR3, CHI3L2, ACTN1, S100A9, FCGR3B, PPIA, ACTR2, CSTB, BLVRB, FAM3D, MMP8, CAPZA2, ARSA, S100A6, DSG3, NAGLU, CLIC1, FABP5, CD14, SERPINB4, CST4, ITIH2, YWHAH, GOT1, MDH1, LPO, FERMT3, CTSC, GDI2, PGK1

Column: 12014_2024_9520_MOESM2_ESM.xlsx-Table_S1D_Med_SMvs_non-SM_p0_05-Gene_names
Genes (121): ALDOC, ACTN1, HPRT1, GDI2, RAN, PDXK, RNASE2, SERPINB1, PYCARD, NUCB1, BLVRB, CLIC1, B4GAT1, NQO2, VASP, MMP9, SPTAN1, LCP1, AKR1A1, MSN, PYGL, C4B, NUTF2, PPIA, ACTG1, PSME2, ARPC2, NAPRT, IQGAP1, CAPZB, HRG, ABRACL, AGT, GPI, CAMP, ARPC5, IVL, TSN, APOB, BST1, LDHA, FGB, NAGK, LYPD3, WDR1, FGG, PRTN3, SOD2, PGK1, PNP, S100A12, MYL6, GYG1, PCMT1, ACTN4, YWHAE, PRDX6, CAPZA1, P4HB, UGP2, ARPC3, YWHAZ, FERMT3, CFI, CYRIB, FLNA, G6PD, ITIH4, CAPZA2, TLN1, RPSA, CPPED1, CFH, MSRA, PFN1, CAPG, CAP1, GLOD4, NCF4, S100A4, YWHAH, ELANE, FAH, FCGR3B, RAB7A, NAMPT, SERPINF2, ARHGAP1, FGA, HEBP2, VAT1, ADSS2, TALDO1, CFB, YWHAB, RNPEP, MMP8, TWF2, CHIT1, SULT1A1, PGD, ALDOA, ERP29, UBA1, HK3, TKT, SH3BGRL, YWHAG, MNDA, ITIH1, CHI3L1, TPM3, ARHGDIA, TPI1, AZGP1, GSTP1, PDCD6IP, VCL, ARHGDIB, KPNB1, SERPINB10
